Gene lists read by software from the paper's tables and supplementary files (Rummagene). Names were converted to human gene symbols, whatever the organism studied; row order is not kept.

Genes (68): COL21A1, ADRA1D, GRID2IP, CNTNAP3, ACOXL, GALNT5, GREB1, BRD8, CYP4V2, GRK3, AQP1, FCRL6, COL17A1, ADAM10, GJC2, DSEL, CDC14C, GTF2H1, GPX4, ANKRD24, FAR2, CEP68, ESR2, ALPK1, FCN1, ACTN4, AREG, DHX35, ARHGAP32, GPR17, CTCF, HMHB1, ARAP3, FBXO24, CDH19, DGKZ, ACAN, ANK2, HS2ST1, GADD45A, HNRNPM, HGS, ABCC5, ARHGAP27, ANXA9, COL6A2, CEBPZ, B4GALNT3, ERCC6L, CENPO, DDX20, APOA1, COL23A1, GLI3, GALNT11, DDX56, CORO1B, FNIP2, ABCA10, DNAH9, ACKR3, CABYR, CNKSR2, AP5Z1, ABCB11, DCHS2, CDHR5, COL11A1
Column: Table1.docx-2-Gene_name

Genes (67): MRTO4, RASGRP2, MYLIP, MYH6, LCA5L, NCCRP1, MYT1L, HSF1, PRRC2B, MRPS28, MTFR2, NCAPG2, KIF18A, OR13H1, KIF19, RBM14-RBM4, METTL25, LGR6, PRRX1, ITGB8, ICE1, PLXNB1, HSD17B11, NEUROG3, MYO7A, IFNLR1, PCDH15, RBFA, LAMA1, ODF4, KDM5C, LDB3, MS4A15, LRRC25, LAMA2, KDM4A, PRX, MARCO, LRRC1, KDM5B, RBM39, MAP3K1, HTR4, NLRP9, MYO15A, RASGRF1, KCNJ11, PSMD1, MADD, NLRP7, HS3ST4, RAD17, KCNC2, PKD2, PARP8, PPP1CB, PCDHA5, LIPE, PRM1, PBRM1, PLXNB2, NKX2-3, PDLIM2, PACC1, IRS2, IER5, OR5M3
Column: Table1.docx-2-Gene_name_1

Genes (68): SPTBN5, SYNE1, RSAD2, SOWAHC, USP6, RNF111, USP17L3, RERGL, TENM1, ZNF99, RNF19B, SETMAR, VIRMA, SGK1, UBAC1, THAP12, SIN3A, SON, RETSAT, ZC3H12A, TMEM132B, SLC2A1, ZFPM2, XRCC6, SLC9A8, RUNX2, TMCC3, SLC25A25, SETD2, SF1, TELO2, ZNF730, SLC1A6, SLC39A10, ZNF587B, TM2D3, USP49, ZNF664-RFLNA, RPS6, STAB1, SOX9, ZNF878, SIPA1L2, TTN, ZIC3, TMX2, ZSCAN12, SLC15A4, ZNF292, SNRNP27, USP10, SLFN13, SDF4, ZNF462, SHF, TAS2R5, SMARCA4, STARD9, TRPC4, SLC26A4, SERPINA6, USP13, VHL, TMEM236, SPEF2, STEAP2, RTEL1, ZNF800
Column: Table1.docx-2-Gene_name_2

Paper: PMC13522144
